Paper: PMC7987243
Source: Rummagene, which extracts columns of genes from supplementary tables. Genes are given as human symbols even where the study used another organism, and not in the table's order.

Column: 12866_2021_Article_2158.nxml--Unnamed_0
Caption: (see Methods section) and found multiple loci with binding motifs for each protein. Table **3**  The number motif-containing loci for RNA-binding proteins whose occurrences have increased or decreased between strains of the first and last month of the analysisPTBP1HNRNPLNOVA1SRSF2ZFP36HNRNPA1ELAVL1TIA1PCBP2SRSF1
Genes (10): SRSF2 PTBP1 ELAVL1 NOVA1 HNRNPA1 ZFP36 TIA1 SRSF1 HNRNPL PCBP2

Column: 12866_2021_2158_MOESM2_ESM.xlsx-Table_S9-Table_S9_List_of_RNA-binding_motifs
Caption: and found multiple loci with binding motifs for each protein. Table 3 (and Table S**10**)  Additional file 2: Table S1. List of SARS-CoV-2 strains used in the analysis. Table S2. List of human-and bat-CoV strains used in the analysis. Table S3. Number of SARS-CoV-2 strains in each clade isolated in each elapsed month. Table S4. Average oligonucleotide compositions for SARS-CoV-2 strains in each clade isolated in each elapsed month. Table S5. Correlation coefficients for time-dependent changes in oligonucleotide compositions of SARS-CoV-2. Table S6. Fold change in compositions between strains of the first and last month of the analysis. Table S7. Distance between the oligonucleotide composition of SARS-CoV-2 isolated in each elapsed month and that of human-CoV. Table S8. Correlation coefficients for time-series changes in the distance between oligonucleotide compositions of SARS-CoV-2 and human-CoV. Table S9. List of RNA-binding motifs. Table S10. Numbers of motif-containing loci for RNA-binding proteins whose abundance increases or decreases between strains of the first and last month of the analysis. Table S11. P-value from t-test to analyze the number of RNA-binding motif loci whose abundance increases or decreases between strains of the first and last month of the analysis. Table S12. Correlation coefficients for time-dependent changes in the number of loci containing RNA-binding motifs
Genes (159): U2AF2 NXF1 RBMX RBM42 PABPC5 TUT1 HNRNPA1L2 PPIE HNRNPA0 HNRNPCL1 SART3 DAZAP1 CMTR1 ZCRB1 ZRANB2 SRSF7 IFIH1 RBM3 EIF4B IGF2BP2 SRSF6 YBX2 KHDRBS1 FXR2 ENOX1 PABPC3 RBFOX2 SNRPB2 SFPQ XPO5 ZFP36 HNRNPA2B1 RBM28 HNRNPDL EIF4A3 LIN28A PIWIL1 TRA2A HNRNPL MSI1 RBM25 HNRNPU HNRNPAB ZNF346 HNRNPK HNRNPA3 HNRNPH1 MBNL1 HNRNPH3 DHX58 RBFOX1 ACO1 ELAVL2 PABPC4 SRP54 SNRPA CELF6 CSTF2 FXR1 KHSRP RBM8A KHDRBS2 ELAVL3 PUM2 ELAVL1 YTHDC1 ZFP36L2 HNRNPH2 PCBP2 G3BP1 RBMY1A1 CPEB2 PCBP1 CELF2 NUDT21 IGF2BP3 PABPC1 FUS SUPV3L1 RBM6 TRA2B FMR1 SF1 SRSF3 SRP14 SYNCRIP AGO2 SRP68 NONO DDX19B RBM14 PABPN1 SRSF10 HNRNPD A1CF SSB ADAR CELF5 CNOT4 ESRP2 ZC3H10 ANKHD1 RBM24 SRSF11 OAS1 SAMD4A F2 AKAP1 RALY G3BP2 RBM4 RIGI ESRP1 SNRNP70 SRSF4 YBX1 IGF2BP1 QKI SRSF5 PHAX TIAL1 TIA1 RBM41 HNRNPLL HNRNPA1 HNRNPM NOVA2 KHDRBS3 MATR3 CPEB1 CELF4 RBM5 ELAVL4 RNASEL PUM1 SRSF2 NOVA1 SRSF9 RBMS3 CELF1 CPEB4 NELFE RBMS1 PTBP2 SRP19 DHX9 TARDBP SRSF1 HNRNPC RBM46 PPRC1 PTBP1 RC3H1 ZNF638 ERI1 IGHMBP2 AGO1 HNRNPF GRSF1

Column: 12866_2021_2158_MOESM2_ESM.xlsx-Table_S10-Unnamed_1
Genes (147): TIA1 SRSF6 SNRPA ELAVL1 PHAX CPEB2 EIF4A3 PABPC1 SRP68 PUM1 HNRNPC HNRNPLL HNRNPA1L2 ADAR MSI1 SRSF1 CELF6 TRA2A ESRP2 SRSF10 HNRNPD SRP14 ANKHD1 FUS CELF4 CELF1 SART3 RBM24 TIAL1 FMR1 DHX9 DHX58 SRP19 RBM46 F2 RBM8A RBFOX1 HNRNPK PABPC5 SF1 KHSRP GRSF1 HNRNPH2 CSTF2 PABPC3 PTBP2 ERI1 RIGI TARDBP QKI ZFP36 SFPQ SRSF3 PIWIL1 RBMS3 PCBP1 SRSF11 RBM6 ZNF638 ELAVL2 SRSF5 ELAVL3 CPEB4 SRSF2 XPO5 ZNF346 PABPN1 HNRNPH1 HNRNPL HNRNPA2B1 DAZAP1 HNRNPA1 ENOX1 RC3H1 FXR2 ACO1 RBMS1 AGO1 HNRNPCL1 RBM3 RNASEL IGHMBP2 HNRNPU MBNL1 CNOT4 EIF4B IGF2BP2 TRA2B MATR3 AGO2 ZRANB2 HNRNPH3 RBM5 SRSF4 FXR1 SAMD4A NXF1 RBMY1A1 A1CF NONO IFIH1 HNRNPF NOVA2 SSB RBM42 HNRNPDL SNRNP70 KHDRBS3 SRSF7 RALY RBM41 SRP54 SYNCRIP IGF2BP3 CMTR1 NUDT21 DDX19B YBX2 KHDRBS1 HNRNPM YTHDC1 G3BP2 KHDRBS2 PCBP2 PABPC4 HNRNPA0 RBMX OAS1 ELAVL4 U2AF2 PTBP1 YBX1 NOVA1 HNRNPAB CELF2 PPIE ESRP1 RBM28 SRSF9 ZCRB1 PUM2 CPEB1 CELF5 TUT1 RBFOX2 RBM25 LIN28A

Column: 12866_2021_2158_MOESM2_ESM.xlsx-Table_S12-Table_S12_Correlation_coefficients_for_time-dependent_changes_in_the_number_of_loci_containing_RNA-binding_motifs
Genes (158): KHSRP NOVA2 ELAVL2 IGHMBP2 PCBP1 RBFOX2 CELF5 XPO5 HNRNPAB PCBP2 CELF2 GRSF1 LIN28A HNRNPL FUS CELF6 HNRNPH2 TRA2B SRSF7 CPEB2 SRSF2 RBM41 ESRP1 IGF2BP1 ZNF346 ERI1 SRSF10 SRSF9 ZNF638 CELF4 HNRNPF SRSF5 RBM46 EIF4A3 RBM28 YBX1 SRP68 DHX9 IFIH1 AKAP1 ELAVL1 MSI1 NOVA1 PHAX DDX19B RBM25 U2AF2 FXR1 AGO2 HNRNPDL RC3H1 PABPN1 NXF1 ZRANB2 SSB HNRNPK IGF2BP3 PUM1 RBM4 RBMX CELF1 KHDRBS1 SRP19 SF1 CPEB4 ZC3H10 OAS1 SRSF6 AGO1 DHX58 CSTF2 RBFOX1 PUM2 YTHDC1 RBM8A SRSF4 ZFP36 SRSF1 PABPC5 ADAR SRP14 HNRNPA1 HNRNPLL A1CF PPIE RBM6 RBMY1A1 G3BP1 HNRNPH3 PIWIL1 PTBP1 RBM42 ESRP2 RBM3 SFPQ TIAL1 NUDT21 NELFE G3BP2 HNRNPH1 HNRNPM ENOX1 RBMS1 QKI HNRNPD SRSF3 SRP54 SYNCRIP ANKHD1 RIGI HNRNPA0 HNRNPA2B1 F2 SUPV3L1 ELAVL4 YBX2 ELAVL3 SNRNP70 CNOT4 FXR2 PPRC1 PABPC4 SNRPA DAZAP1 PTBP2 IGF2BP2 SAMD4A RBM14 SRSF11 HNRNPCL1 RBM5 PABPC1 TARDBP ACO1 ZCRB1 SNRPB2 CPEB1 SART3 KHDRBS2 KHDRBS3 HNRNPC HNRNPA1L2 MATR3 FMR1 MBNL1 ZFP36L2 CMTR1 TRA2A RALY HNRNPU NONO PABPC3 RNASEL RBMS3 EIF4B HNRNPA3 TUT1 RBM24
